Paper: PMC6485221
Source: Rummagene, which extracts columns of genes from supplementary tables. Genes are given as human symbols even where the study used another organism, and not in the table's order.

Column: jcav10p1560s1.xls-Table_S4A_and_B-Table_S4B_Genes_potentially_targeted_in_gastric_cancer_by_the_analyzed_miRNAs_indicated_by_the_software_miRTargetLink_Human
Caption: Supplementary figures and tables  Click here for additional data file
Genes (14): DNMT3B SP1 TIAM1 TGFBR1 MAFB AKT2 PTEN SIRT1 TGFBR2 CDC42 BCL2 COL4A1 BMPR2 VEGFA

Column: jcav10p1560s1.xls-Table_S7-Table_S7_Target_genes_of_the_miRNAs_associated_with_H_pylori_infection_identified_by_software_miRTargetLink
Caption: Supplementary figures and tables  Click here for additional data file
Genes (97): NFIA MARCKS REST DAXX TIAM1 VHL EGFR TCF21 TM9SF3 SOX5 MAP2K3 BTG2 PCBP1 TGFBI TPM1 RHOB SERPINB5 BMPR2 COL4A1 PLAT CCR1 PDCD4 SP1 FMOD BCL6 ANP32A YOD1 PTEN MSH6 TNFAIP3 SERPINI1 TP53BP2 SMAD7 MTAP NCOA3 NCAPG NTF3 AKT2 CDC25A TIMP3 SMN1 GDF5 BCL2 MYD88 EIF4A2 RECK HNRNPK SETD2 LRRFIP1 PPARA NFIB ANKRD46 STAT3 IGF1R TOPORS RHO SMARCA4 HPGD MEF2C TGIF1 MSH2 SATB1 ERBB2 TNFRSF10B ICAM1 CCL20 TGFBR3 DUSP10 JMY SPRY2 RPS7 PLOD3 PTX3 RTN4 DOCK4 VEGFA TP63 FASLG DOCK5 PIAS3 BASP1 RASGRP1 IRAK1 CLU WWP1 DOCK7 TGFBR2 APAF1 IL1B CDK2AP1 RASA1 E2F1 ISCU JAG1 SIRT2 SOD3 DERL1

Column: jcav10p1560s1.xls-Table_S7-Unnamed_1
Caption: Supplementary figures and tables  Click here for additional data file
Genes (49): TGFBR2 BDNF BCL2 EFNB2 ANKRD13A RAB40B AP1S2 SNAI2 HOXA10 FZD1 SERINC3 TRPM3 SNAI1 ELOVL6 ALPL RUNX2 BIRC2 THRB SOX4 FOXC1 EDEM1 BCL2L2 CREB5 SMAD4 MAP1LC3B SIRT1 TMPRSS3 HMX1 CDX2 RAB22A SPDEF ITPR1 TCF12 CDH1 VIM MAP2K1 NTRK2 USP47 MEIS2 SIX1 SERP1 IL11 SOST CDC42 M6PR EZR MEIS1 TGFBR1 TCF4

Column: jcav10p1560s1.xls-Table_S7-Unnamed_2
Caption: Supplementary figures and tables  Click here for additional data file
Genes (29): WNT10B MET BCL2L11 S1PR1 NR1I2 IRS1 TGIF2 DNMT1 ITGB8 RPS6KA5 CCKBR CDKN1B USP4 TMED7 MAFB BCL2 VAV2 ACVR1 HLA-G PBXIP1 SERPINE1 ERRFI1 MMP7 CDC25B DNMT3B RUNX3 ITGA5 ROCK1 SMAD2

Column: jcav10p1560s1.xls-Table_S7-Unnamed_3
Caption: Supplementary figures and tables  Click here for additional data file
Genes (19): IGF2 VEGFA TP53 BIRC5 MYB CXCR4 ZEB1 COL4A4 SP1 EGR2 FLT3 SRCIN1 EP300 P2RX7 NOTCH3 CBL CISH CCR6 MUC4

Column: jcav10p1560s1.xls-Table_S7-Unnamed_4
Caption: Supplementary figures and tables  Click here for additional data file
Genes (12): ACVR1B MTCH2 LZTS1 MID1 MAFB CASR PPP2R5C BMPR2 KLF4 APC TGFBR1 SMAD5
